Paper: PMC7398853
Source: Rummagene, which extracts columns of genes from supplementary tables. Genes are given as human symbols even where the study used another organism, and not in the table's order.

Column: v1.xml-Table_2-Upstream_Regulator
Genes (27): CST5, ESR1, ESR2, GATA1, HNF4A, HRAS, IL3, LEP, MAP4K4, MITF, MYC, MYCN, PML, POMC, PPARA, PPARD, PPP3R1, RB1, RORA, SMAD4, SOX4, SP1, SREBF1, SREBF2, TCF7L2, THRB, TP53
